Gene lists read by software from the paper's tables and supplementary files (Rummagene). Names were converted to human gene symbols, whatever the organism studied; row order is not kept.

Genes (1038): AAR2, AARS1, AARS2, AARSD1, ABCE1, ABCF1, ACO1, ADAT1, ADAT2, ADAT3, AEN, AFF1, AFF2, AFF3, AFF4, AGFG1, AIMP1, AIMP2, AKAP8, AKAP8L, ALKBH1, ALKBH5, ANG, ANGEL1, ANGEL2, APEX1, API5, APOBEC1, APOBEC2, APOBEC3F, APOBEC3G, APOBEC3H, APOBEC4, APTX, ARHGEF28, ARL6IP4, ASH1L, ATXN1, ATXN1L, ATXN2, ATXN2L, AUH, AZGP1, BARD1, BAZ2A, BAZ2B, BCDIN3D, BCLAF1, BCLAF3, BMS1, BOP1, BRCA1, BRIX1, BUD13, BYSL, BZW1, BZW2, C11orf68, C1D, C1QBP, C2orf15, CACTIN, CALR, CALR3, CANX, CAPRIN1, CAPRIN2, CARS1, CASC3, CAVIN1, CCDC59, CCDC86, CCNT1, CCNT2, CD2BP2, CDC40, CDC5L, CDK5RAP1, CDK9, CEBPZ, CHERP, CHTOP, CLASRP, CLK1, CLK2, CLK3, CLK4, CLP1, CMSS1, CMTR1, CMTR2, CNOT1, CNOT10, CNOT11, CNOT2, CNOT3, CNOT6, CNOT6L, CNOT7, CNOT8, CNOT9, CNP, CPSF1, CPSF2, CPSF3, CRNKL1, CRYZ, CSTF1, CSTF3, CTIF, CTU1, CTU2, CWC15, CWC22, CWC25, CWC27, CWF19L1, CWF19L2, DALRD3, DAP3, DARS1, DARS2, DBR1, DCAF13, DCP1A, DCP1B, DCP2, DCPS, DEK, DENR, DIMT1, DIS3, DIS3L, DIS3L2, DNAAF2, DNAAF6, DNMT1, DNMT3B, DNTTIP2, DRG1, DRG2, DUS1L, DUS3L, DUS4L, DUSP11, DXO, DYNC1H1, DYNLL1, DZIP1, DZIP1L, EARS2, EBNA1BP2, EDC3, EDC4, EED, EEF1A1, EEF1A2, EEF1AKMT2, EEF1B2, EEF1D, EEF1E1, EEF1G, EEF2, EEF2K, EEFSEC, EFTUD2, EIF1, EIF1B, EIF2A, EIF2AK1, EIF2AK3, EIF2AK4, EIF2B1, EIF2B2, EIF2B3, EIF2B4, EIF2B5, EIF2S2, EIF2S3, EIF3A, EIF3C, EIF3CL, EIF3D, EIF3E, EIF3H, EIF3I, EIF3J, EIF3K, EIF3L, EIF3M, EIF4E, EIF4E1B, EIF4E2, EIF4E3, EIF4ENIF1, EIF4G1, EIF4G2, EIF4G3, EIF5, EIF5A, EIF5AL1, EIF5B, EIF6, ELAC1, ELAC2, EMG1, ENDOG, ENDOU, ENDOV, EPRS1, ERI1, ERI3, ERN1, ERN2, ESF1, ESS2, ETF1, EXO1, EXOG, EXOSC1, EXOSC10, EXOSC2, EXOSC3, EXOSC4, EXOSC5, EXOSC6, EXOSC7, EXOSC8, EXOSC9, EZH2, FAM120A, FAM120B, FAM120C, FARS2, FARSA, FARSB, FASTK, FASTKD1, FASTKD2, FASTKD3, FASTKD4, FASTKD5, FAU, FBL, FBXO17, FCF1, FDXACB1, FIP1L1, FRG1, FTO, FTSJ1, FTSJ3, FYTTD1, GAPDH, GATC, GCFC2, GEMIN2, GEMIN4, GEMIN5, GEMIN6, GEMIN7, GEMIN8, GFM1, GFM2, GLE1, GNL1, GNL2, GNL3, GNL3L, GPATCH1, GPATCH4, GPATCH8, GPKOW, GRWD1, GSPT1, GSPT2, GTF2F1, GTPBP1, GTPBP10, GTPBP2, GTPBP3, GTPBP4, GUF1, HABP4, HARS1, HARS2, HBS1L, HEATR1, HELZ2, HENMT1, HEXIM1, HEXIM2, HINT3, HNRNPU, HNRNPUL1, HNRNPUL2, IARS1, IARS2, IFIT1, IFIT1B, IFIT2, IFIT3, IFIT5, ILF2, IMP3, IMP4, INTS1, INTS10, INTS11, INTS12, INTS13, INTS14, INTS2, INTS3, INTS4, INTS5, INTS6, INTS6L, INTS7, INTS8, INTS9, IPO11, IPO13, IPO4, IPO5, IPO7, IPO8, IPO9, IREB2, ISG20, ISG20L2, ISY1, JAKMIP1, KARS1, KAT8, KGD4, KHDC1, KHDC1L, KHNYN, KIN, KMT5A, KPNB1, L1TD1, LARS1, LARS2, LAS1L, LCMT2, LONP1, LRPPRC, LRRC47, LRRFIP1, LRRFIP2, LSG1, LSM1, LSM10, LSM11, LSM12, LSM14A, LSM14B, LSM2, LSM3, LSM4, LSM5, LSM6, LSM7, LUC7L, LUC7L2, LUC7L3, MAEL, MAGOH, MAGOHB, MAK16, MARS2, MECP2, MEPCE, METTL1, METTL14, METTL25B, METTL2A, METTL2B, METTL3, METTL5, MIF4GD, MOV10, MPHOSPH10, MPHOSPH6, MRM1, MRM2, MRM3, MRPL1, MRPL10, MRPL11, MRPL12, MRPL13, MRPL14, MRPL15, MRPL16, MRPL17, MRPL18, MRPL19, MRPL2, MRPL20, MRPL21, MRPL22, MRPL23, MRPL24, MRPL27, MRPL28, MRPL3, MRPL30, MRPL32, MRPL33, MRPL34, MRPL35, MRPL36, MRPL37, MRPL38, MRPL39, MRPL4, MRPL40, MRPL41, MRPL42, MRPL43, MRPL45, MRPL46, MRPL47, MRPL48, MRPL49, MRPL50, MRPL51, MRPL52, MRPL53, MRPL54, MRPL55, MRPL58, MRPL9, MRPS10, MRPS11, MRPS12, MRPS14, MRPS15, MRPS16, MRPS17, MRPS18A, MRPS18B, MRPS18C, MRPS2, MRPS21, MRPS22, MRPS23, MRPS24, MRPS25, MRPS26, MRPS27, MRPS28, MRPS30, MRPS31, MRPS33, MRPS34, MRPS35, MRPS5, MRPS6, MRPS7, MRPS9, MRRF, MRTO4, MSL3, MTFMT, MTG1, MTIF2, MTIF3, MTO1, MTPAP, MTRF1, MTRF1L, MTRFR, MVP, N4BP1, NAA38, NAF1, NARS1, NARS2, NAT10, NCBP1, NCBP3, NFX1, NGDN, NHP2, NMD3, NOA1, NOB1, NOC2L, NOC3L, NOC4L, NOCT, NOL10, NOL11, NOL12, NOL3, NOL6, NOL7, NOL9, NOLC1, NOM1, NOP10, NOP14, NOP16, NOP2, NOP53, NOP56, NOP58, NOP9, NPM1, NPM2, NPM3, NR0B1, NSA2, NSRP1, NSUN2, NSUN3, NSUN4, NSUN5, NSUN7, NUDT16, NUDT16L1, NUDT21, NUFIP2, NUTF2, NXF1, NXF2, NXF2B, NXF3, NXT1, NXT2, NYNRIN, OAS1, OAS2, OAS3, OASL, PA2G4, PAIP1, PAIP2, PAIP2B, PAN2, PAPOLA, PAPOLB, PAPOLG, PARK7, PARP1, PARP4, PARS2, PATL1, PATL2, PCF11, PDCD4, PDCD7, PDE12, PEG10, PELO, PES1, PHAX, PHF5A, PIH1D1, PIH1D2, PIN4, PINX1, PLD6, PLRG1, PNLDC1, PNN, PNRC2, POLR1E, POLR1G, POLR2A, POLR2B, POLR2D, POLR2E, POLR2F, POLR2H, POLR2I, POLR2J, POLR2J2, POLR2J3, POLR2K, POLR2L, POLRMT, POP1, POP4, POP5, POP7, PPAN, PPIH, PPIL3, PPP1R8, PPWD1, PQBP1, PRDX1, PRIM1, PRKDC, PRORP, PRP4K, PRPF18, PRPF19, PRPF31, PRPF38A, PRPF38B, PRPF39, PRPF4, PRPF40A, PRPF40B, PRPF6, PSIP1, PSMA1, PSMA6, PSTK, PTCD1, PTCD2, PTCD3, PTGES3, PTGES3L-AARSD1, PTRH1, PTRHD1, PUM3, PURA, PURB, PURG, PUS1, PUS10, PUS3, PUS7, PUS7L, PUSL1, PWP2, PYM1, QRSL1, QTRT1, QTRT2, R3HDM1, R3HDM2, RAE1, RAMAC, RAN, RANBP17, RANBP6, RARS1, RARS2, RBBP6, RCL1, REXO1, REXO2, REXO4, RIDA, RIOK1, RIOK2, RIOK3, RNASE1, RNASE10, RNASE11, RNASE12, RNASE13, RNASE2, RNASE3, RNASE4, RNASE6, RNASE7, RNASE8, RNASE9, RNASEH1, RNASEH2A, RNASEH2B, RNASEH2C, RNASEK, RNASEL, RNASET2, RNGTT, RNH1, RNMT, RO60, RP9, RPF1, RPF2, RPL10, RPL10A, RPL10L, RPL11, RPL12, RPL13, RPL13A, RPL14, RPL15, RPL17, RPL18, RPL18A, RPL19, RPL21, RPL22, RPL22L1, RPL23, RPL23A, RPL24, RPL26, RPL26L1, RPL27, RPL27A, RPL28, RPL29, RPL3, RPL30, RPL31, RPL32, RPL34, RPL35, RPL35A, RPL36, RPL36A, RPL36AL, RPL37, RPL37A, RPL38, RPL39, RPL39L, RPL3L, RPL4, RPL41, RPL5, RPL6, RPL7, RPL7A, RPL7L1, RPL8, RPL9, RPLP0, RPLP1, RPLP2, RPP14, RPP21, RPP25, RPP25L, RPP30, RPP38, RPP40, RPS10, RPS11, RPS12, RPS13, RPS14, RPS15, RPS15A, RPS16, RPS17, RPS18, RPS19, RPS19BP1, RPS2, RPS20, RPS21, RPS23, RPS24, RPS25, RPS26, RPS27, RPS27A, RPS27L, RPS29, RPS3A, RPS4X, RPS4Y1, RPS4Y2, RPS5, RPS6, RPS7, RPS8, RPS9, RPSA, RPUSD1, RPUSD2, RPUSD3, RPUSD4, RRBP1, RRP1, RRP12, RRP15, RRP1B, RRP36, RRP8, RRP9, RRS1, RSL1D1, RSL24D1, RSRC1, RTCA, RTCB, RTF1, RUVBL1, RUVBL2, SAMD4A, SAMD4B, SAMHD1, SAP18, SARNP, SARS2, SART1, SBDS, SCAF1, SECISBP2, SECISBP2L, SEPSECS, SERBP1, SETD7, SETX, SF3A1, SF3A2, SF3A3, SF3B1, SF3B2, SF3B3, SF3B5, SFSWAP, SHQ1, SIDT1, SIDT2, SKIC8, SLBP, SLU7, SMAD1, SMAD2, SMAD3, SMAD4, SMAD5, SMAD6, SMAD7, SMAD9, SMG1, SMG5, SMG6, SMG7, SMG8, SMG9, SMN1, SMN2, SMNDC1, SND1, SNIP1, SNRNP25, SNRNP27, SNRNP40, SNRPA1, SNRPB, SNRPD1, SNRPD2, SNRPD3, SNRPE, SNRPF, SNRPG, SNRPN, SNU13, SNUPN, SNW1, SPATS2, SPATS2L, SPOUT1, SRA1, SRFBP1, SRP14, SRP19, SRP54, SRP68, SRP72, SRP9, SRPK2, SRPRA, SRRM2, SRRT, SSU72, STN1, STRAP, SUB1, SUGP1, SUGP2, SUPT4H1, SUPT5H, SURF6, SUZ12, SWT1, SYF2, SYMPK, TAF9, TARBP1, TARS1, TARS2, TARS3, TBL3, TCERG1, TCOF1, TDRD12, TDRD3, TDRD5, TDRD6, TDRD7, TEFM, TENT2, TENT4A, TENT4B, TENT5A, TEP1, TERT, TFAM, TFB1M, TFB2M, TFIP11, TGS1, THG1L, THOC1, THOC2, THOC3, THOC5, THOC6, THOC7, THRAP3, THUMPD1, THUMPD2, THUMPD3, TIPARP, TLR3, TLR7, TLR8, TNPO1, TNPO2, TNPO3, TOP1, TOP3B, TPR, TRDMT1, TRIM21, TRIM25, TRIM71, TRMT10A, TRMT10B, TRMT10C, TRMT11, TRMT112, TRMT1L, TRMT2B, TRMT44, TRMT5, TRMT6, TRMT61A, TRMT61B, TRMU, TRNT1, TRPT1, TRUB1, TRUB2, TSEN15, TSEN2, TSEN34, TSEN54, TSFM, TSLIG3A, TSLIG3B, TSLIG3C, TSN, TSNAX, TSR1, TSR2, TSR3, TST, TUFM, TXNL4B, TYW1, TYW2, TYW3, TYW5, UBA1, UBA52, UBAP2, UBAP2L, UBTF, UPF1, UPF2, UPF3A, UPF3B, URB1, URB2, URM1, USB1, USP10, USP39, UTP11, UTP14A, UTP14C, UTP15, UTP18, UTP20, UTP23, UTP3, UTP6, VARS1, VARS2, WARS1, WARS2, WDR12, WDR3, WDR36, WDR4, WDR43, WDR46, WDR5, WDR83, WRAP53, XAB2, XPO1, XPO4, XPO5, XPO6, XPO7, XPOT, XRCC6, XRN1, XRN2, YARS1, YARS2, YRDC, YTHDC1, YTHDF1, YTHDF2, YTHDF3, ZC3H12A, ZC3H12B, ZC3H12C, ZC3H12D, ZC3HAV1, ZC3HAV1L, ZCCHC3, ZNF326, ZNF598, ZNHIT6, ZRANB2
Column: KRNB_A_2580180_SM9958.xlsx-Tabelle1-Unnamed_1

Genes (442): AARS1, AARS2, ABCE1, ABCF1, ACO1, AGFG1, AIMP1, AIMP2, AKAP8, APEX1, API5, ATXN2, ATXN2L, AUH, AZGP1, BCLAF1, BMS1, BOP1, BZW1, BZW2, C1QBP, CACTIN, CALR, CANX, CAPRIN1, CARS1, CAVIN1, CDC40, CDC5L, CHERP, CMTR1, CNOT1, CNOT3, CNP, CPSF1, CPSF2, CPSF3, CRYZ, CSTF1, CTIF, CTU2, CWC22, DAP3, DARS1, DARS2, DCAF13, DCPS, DEK, DENR, DIS3, DIS3L, DIS3L2, DNMT1, DNTTIP2, DRG1, DRG2, DUS3L, DYNC1H1, EARS2, EBNA1BP2, EDC4, EEF1A1, EEF1A2, EEF1D, EEF1G, EEF2, EEFSEC, EFTUD2, EIF2A, EIF2B1, EIF2B2, EIF2B3, EIF2B4, EIF2B5, EIF2S2, EIF3A, EIF3C, EIF3D, EIF3E, EIF3H, EIF3I, EIF3K, EIF3L, EIF3M, EIF4ENIF1, EIF4G1, EIF4G2, EIF4G3, EIF5, EIF5A, EIF5B, EIF6, EPRS1, ETF1, EXOG, EXOSC7, EXOSC8, EXOSC9, FAM120A, FAM120C, FARS2, FARSA, FARSB, FASTKD2, FASTKD4, FBL, FRG1, FTO, FTSJ3, GCFC2, GEMIN5, GFM1, GFM2, GNL1, GNL3, GNL3L, GPATCH8, GSPT1, GTF2F1, GTPBP1, GTPBP4, GUF1, HABP4, HARS1, HARS2, HBS1L, HEATR1, HELZ2, HNRNPU, HNRNPUL1, HNRNPUL2, IARS1, IARS2, ILF2, INTS1, INTS13, INTS3, INTS4, IPO11, IPO4, IPO5, IPO7, IPO9, IREB2, KARS1, KPNB1, LARS1, LARS2, LONP1, LRPPRC, LRRC47, LRRFIP1, LSG1, LSM12, LSM14A, LSM14B, LSM2, LUC7L2, LUC7L3, MARS2, MECP2, MEPCE, METTL3, MOV10, MRPL1, MRPL11, MRPL12, MRPL13, MRPL19, MRPL2, MRPL21, MRPL22, MRPL28, MRPL3, MRPL37, MRPL39, MRPL4, MRPL45, MRPS10, MRPS2, MRPS22, MRPS23, MRPS27, MRPS30, MRPS31, MRPS34, MRPS35, MRPS5, MRPS7, MRPS9, MRTO4, MTIF2, MTPAP, MVP, NARS1, NARS2, NAT10, NCBP1, NMD3, NOA1, NOC2L, NOL11, NOLC1, NOP14, NOP2, NOP56, NOP58, NPM1, NSUN2, NUFIP2, NXF1, PA2G4, PAIP1, PARK7, PARP1, PARP4, PARS2, PATL1, PDCD4, PDE12, PELO, PLRG1, PNN, POLR2A, POLR2B, POLR2H, POLRMT, PPAN, PPWD1, PQBP1, PRKDC, PRP4K, PRPF19, PRPF31, PRPF38A, PRPF38B, PRPF4, PRPF40A, PRPF6, PSIP1, PSMA1, PSMA6, PTCD1, PTCD2, PTCD3, PTGES3, PURA, PURB, PURG, PUS7, QRSL1, R3HDM1, R3HDM2, RAE1, RAN, RANBP6, RARS1, RARS2, RBBP6, REXO2, RIDA, RNH1, RNMT, RO60, RPL10, RPL10A, RPL12, RPL13, RPL13A, RPL14, RPL17, RPL18, RPL18A, RPL19, RPL21, RPL22, RPL22L1, RPL23A, RPL24, RPL26, RPL27, RPL27A, RPL28, RPL3, RPL30, RPL31, RPL32, RPL34, RPL35, RPL35A, RPL36, RPL36A, RPL37, RPL37A, RPL4, RPL5, RPL6, RPL7, RPL7A, RPL8, RPL9, RPLP0, RPLP2, RPP30, RPS10, RPS11, RPS12, RPS13, RPS14, RPS15, RPS15A, RPS16, RPS17, RPS19, RPS2, RPS20, RPS21, RPS23, RPS24, RPS26, RPS27A, RPS4X, RPS5, RPS6, RPS8, RPS9, RPSA, RPUSD4, RRBP1, RRP1, RRP12, RRP15, RSL1D1, RSRC1, RTCA, RTCB, RTF1, RUVBL1, RUVBL2, SAMHD1, SART1, SBDS, SCAF1, SECISBP2L, SEPSECS, SERBP1, SETD7, SF3A1, SF3A3, SF3B1, SF3B2, SF3B3, SFSWAP, SKIC8, SLU7, SMAD2, SMAD5, SMG1, SMG5, SND1, SNRNP40, SNRPA1, SNRPD1, SNRPD3, SNRPG, SNW1, SRP54, SRP68, SRP72, SRPK2, SRRM2, SRRT, STRAP, SUB1, SUPT5H, SYMPK, TARS1, TARS2, TARS3, TBL3, TCERG1, TCOF1, TDRD3, TDRD7, TENT4B, TFAM, TFIP11, THOC1, THOC2, THOC3, THOC5, THRAP3, TNPO1, TNPO2, TNPO3, TOP1, TOP3B, TPR, TRIM25, TRMT10C, TRMT1L, TRMU, TRNT1, TSFM, TSLIG3A, TSLIG3B, TSN, TSNAX, TST, TYW1, TYW5, UBA1, UBAP2L, UBTF, UPF1, UPF2, UPF3B, USP10, USP39, UTP18, VARS1, VARS2, WARS1, WDR43, WDR5, XAB2, XPO1, XPO4, XPO5, XPO6, XPO7, XPOT, XRCC6, XRN1, XRN2, YARS1, YTHDC1, YTHDF1, YTHDF2, YTHDF3, ZC3HAV1, ZRANB2
Column: KRNB_A_2580180_SM9958.xlsx-Tabelle1-https_doi_org_10_1038_s41467-023-37494-w

Genes (549): ABCE1, ACAT1, ADAR, AGFG1, AHNAK, AKAP8L, ALDH2, ALDH6A1, ALDOA, ALKBH1, ALYREF, ANK3, API5, APOBEC3C, APTX, AQR, ARFGEF1, ARHGEF2, ATP5F1A, ATXN2, ATXN2L, AZGP1, BCLAF1, BMS1, BRIX1, BYSL, C11orf68, C7orf25, CAD, CALML5, CAPRIN1, CC2D1A, CCAR2, CCDC86, CCDC9, CDC5L, CDV3, CEBPZ, CELF1, CIRBP, CLINT1, CLTB, CNN1, CNN3, CNOT3, COPB1, CPEB4, CPSF7, CSDE1, CSNK1D, CSRP1, CSRP2, CSTF3, CTNND1, CTTN, CWF19L1, DARS1, DAZAP1, DCAF13, DCD, DDX10, DDX17, DDX18, DDX21, DDX28, DDX5, DDX50, DDX54, DDX56, DEK, DHX15, DHX30, DHX57, DHX8, DHX9, DIMT1, DIP2B, DKC1, DLD, DNAJB12, DNAJC1, DNMT1, DUS3L, DYNC1H1, DYNC1I2, EBNA1BP2, EDF1, EEF1A1, EEF1G, EEF2, EEFSEC, EFHD2, EIF3A, EIF3D, EIF3E, EIF3G, EIF3H, EIF3I, EIF3J, EIF4A1, EIF4A3, EIF4B, EIF4G1, EIF4G2, EIF5, EIF5B, ELAC2, ELAVL1, ELOA, EML4, EPRS1, ERAL1, ESF1, ESRP2, ETFA, EWSR1, EXOSC2, EXOSC4, EXOSC6, FAM120A, FAM120C, FARSB, FASN, FASTKD2, FASTKD4, FBL, FKBP3, FLNA, FTSJ3, FUBP1, FUBP3, FUS, FXR1, FXR2, G3BP1, GAR1, GEMIN5, GFM1, GNL2, GNL3, GNL3L, GPS1, GRSF1, GRWD1, GSPT1, GTF2F1, GTPBP4, GTPBP8, H1-10, H1-4, H1-5, HDLBP, HMGB1, HMGB2, HNRNPA0, HNRNPA1, HNRNPA2B1, HNRNPA3, HNRNPAB, HNRNPD, HNRNPDL, HNRNPF, HNRNPH1, HNRNPH2, HNRNPH3, HNRNPK, HNRNPL, HNRNPLL, HNRNPM, HNRNPR, HNRNPU, HNRNPUL1, HNRNPUL2, HSP90B1, HSPA4, HSPA5, HSPA6, HSPA9, HSPD1, IGF2BP1, IGF2BP3, ILF2, ILF3, IMP3, IMP4, IQGAP1, KHSRP, KIF13B, LARP1, LARS1, LIN28B, LIN7C, LLPH, LRPPRC, LRRC47, LSG1, LSM14A, LSM14B, LSM4, MACF1, MACROH2A2, MANF, MAP2, MATR3, MCAT, MECP2, MEPCE, MEX3C, MEX3D, MKI67, MOV10, MRPL1, MRPL13, MRPL18, MRPL19, MRPL2, MRPL24, MRPL27, MRPL28, MRPL3, MRPL32, MRPL37, MRPL39, MRPL4, MRPL43, MRPL45, MRPL50, MRPS11, MRPS16, MRPS21, MRPS23, MRPS24, MRPS25, MRPS26, MRPS28, MRPS31, MRPS5, MRPS7, MRPS9, MSI2, MSN, MTDH, MTO1, MTPAP, MYBBP1A, MYH11, MYLK, NAA38, NAA50, NARS1, NASP, NAT10, NEMF, NFXL1, NKRF, NOC2L, NOC3L, NOL11, NOL7, NOLC1, NOM1, NONO, NOP14, NOP2, NOP53, NOP56, NOP58, NOP9, NPM1, NSA2, NSUN2, NSUN5, NUCLEOLIN, NUDT21, NUFIP2, NXF1, P4HB, PA2G4, PABPC1, PABPC4, PABPN1, PACS1, PAK2, PARK7, PATL1, PCBP1, PCBP2, PCF11, PDAP1, PDCD11, PDIA3, PEBP1, PEG10, PELO, PES1, PHGDH, PHLDB1, PNN, POLR1G, POLR2A, POLRMT, POP1, PPAN, PPIB, PPIL4, PPP1R10, PPP1R8, PRDX1, PREB, PRKDC, PRP4K, PRPF40A, PRPF8, PRR3, PRRC2A, PRRC2C, PSMA6, PSMC2, PSPC1, PTBP1, PTBP2, PTBP3, PTCD1, PTCD2, PTCD3, PUF60, PUM1, PUM2, PUM3, PURA, PURB, PUS1, PWP2, PYM1, QTRT1, R3HDM1, R3HDM2, RALY, RAN, RANBP10, RAP1GAP2, RARS1, RBM10, RBM12, RBM12B, RBM14, RBM15, RBM19, RBM24, RBM28, RBM34, RBM38, RBM39, RBM45, RBM47, RBM6, RBMS1, RBPMS, RCC1L, RDX, REXO4, RIDA, RNH1, RPF2, RPL11, RPL12, RPL13, RPL13A, RPL14, RPL17, RPL18, RPL18A, RPL19, RPL21, RPL22, RPL23, RPL23A, RPL24, RPL27A, RPL28, RPL29, RPL3, RPL30, RPL31, RPL32, RPL35, RPL36, RPL37A, RPL38, RPL4, RPL5, RPL6, RPL7, RPL7A, RPL8, RPLP0, RPLP2, RPN1, RPS11, RPS12, RPS13, RPS14, RPS15, RPS19, RPS19BP1, RPS2, RPS24, RPS25, RPS27, RPS27A, RPS3, RPS3A, RPS4X, RPS5, RPS6, RPS8, RPSA, RPUSD4, RRBP1, RRP12, RRP1B, RRP8, RRS1, RSL1D1, RSL24D1, RTF1, RUVBL1, S100A9, SAFB, SAP18, SEC23IP, SERBP1, SF3A1, SF3A2, SF3B1, SF3B4, SFPQ, SLTM, SMNDC1, SND1, SNRPA1, SNRPD2, SNRPD3, SNRPE, SNRPF, SNRPG, SNRPN, SNTB2, SNU13, SORBS1, SPAG9, SPATS2, SPEN, SPTAN1, SPTBN1, SQSTM1, SRBD1, SRP14, SRP54, SRP72, SRPK2, SRPRB, SRRM2, SRRT, SRSF1, SRSF2, SRSF5, SRSF6, SRSF7, SRSF9, SSB, ST13, STAU2, STIP1, STRAP, STRBP, SUB1, SYNCRIP, SYNE1, TAF15, TAGLN, TAGLN2, TARDBP, TBL3, TCEA1, TCP1, TDRD3, TENT4B, TFAM, TFB2M, TIA1, TIAL1, TKT, TLE3, TLN1, TMPO, TNPO1, TNRC6B, TNS1, TOP3B, TPD52, TRA2A, TRA2B, TRMT10C, TRMT1L, TRNAU1AP, TRUB1, TRUB2, TSLIG3A, TSN, TUFM, U2AF2, UBAP2L, UBE2L3, UNK, UPF1, UPF2, URB1, USP10, USP36, UTP14A, UTP15, UTP18, UTP20, UTP4, VCL, VCP, VIM, WBP11, WDR3, WDR36, WDR46, WDR75, XRCC5, XRCC6, XRN2, YARS1, YTHDF1, YTHDF2, YWHAE, YWHAQ, ZC3H14, ZC3H18, ZC3H7A, ZC3HAV1, ZCCHC3, ZCCHC9, ZCRB1, ZNF706
Column: KRNB_A_2580180_SM9958.xlsx-Tabelle1-https_doi_org_10_1016_j_molcel_2016_06_029

Genes (642): AARS1, ABCE1, ABCF1, AEN, AFF1, AFF3, AFF4, AIMP1, AIMP2, AKAP8, AKAP8L, ALKBH5, APEX1, API5, APOBEC3F, ARL6IP4, ASH1L, ATXN2, ATXN2L, AZGP1, BAZ2B, BCDIN3D, BCLAF1, BCLAF3, BMS1, BOP1, BRCA1, BRIX1, BYSL, BZW1, BZW2, C11orf68, C1QBP, CACTIN, CALR, CANX, CAPRIN1, CASC3, CCDC59, CCDC86, CCNT1, CDC40, CDC5L, CDK9, CDKN2A, CEBPZ, CHERP, CHTOP, CLASRP, CLK2, CLK4, CMSS1, CNOT1, CNOT3, CPSF1, CRNKL1, CSTF1, CSTF3, CTIF, CWC22, CWC25, CWF19L1, CWF19L2, DAP3, DARS1, DBR1, DCAF13, DEK, DENR, DIMT1, DIS3, DIS3L2, DNMT1, DNTTIP2, DRG1, DRG2, DUS3L, DUSP11, DYNC1H1, EARS2, EBNA1BP2, EDC3, EDC4, EEF1A1, EEF1A2, EEF1D, EEF1G, EEF2, EFTUD2, EIF1, EIF2A, EIF2AK4, EIF2B1, EIF2S2, EIF2S3, EIF3A, EIF3C, EIF3D, EIF3E, EIF3H, EIF3I, EIF3J, EIF3L, EIF3M, EIF4E, EIF4E2, EIF4ENIF1, EIF4G1, EIF4G2, EIF4G3, EIF5, EIF5A, EIF5B, EIF6, ELAC2, EMG1, EPRS1, ERI1, ESF1, ETF1, EXOSC10, EXOSC2, EXOSC3, EXOSC4, EXOSC6, EXOSC7, EXOSC9, FAM120A, FAM120B, FAM120C, FARSA, FARSB, FASTKD1, FASTKD2, FASTKD3, FASTKD4, FAU, FBL, FCF1, FIP1L1, FRG1, FTSJ3, FYTTD1, GAPDH, GEMIN4, GEMIN5, GFM1, GNL1, GNL2, GNL3, GNL3L, GPATCH4, GPATCH8, GRWD1, GSPT1, GTF2F1, GTPBP1, GTPBP10, GTPBP2, GTPBP4, GUF1, HABP4, HARS1, HARS2, HBS1L, HEATR1, HELZ2, HEXIM1, HNRNPU, HNRNPUL1, HNRNPUL2, IARS1, IARS2, IFIT2, IFIT5, ILF2, IMP3, IMP4, INTS3, IPO4, IPO5, IPO7, IPO9, ISG20L2, ISY1, KARS1, KIN, KPNB1, LARS1, LAS1L, LONP1, LRPPRC, LRRC47, LRRFIP1, LSG1, LSM14A, LSM14B, LSM2, LSM3, LSM4, LSM5, LUC7L, LUC7L2, LUC7L3, MAGOH, MAGOHB, MAK16, MARS2, MECP2, MEPCE, METTL2A, METTL2B, METTL3, MOV10, MPHOSPH10, MPHOSPH6, MRM1, MRPL1, MRPL10, MRPL11, MRPL13, MRPL14, MRPL15, MRPL16, MRPL17, MRPL18, MRPL19, MRPL2, MRPL20, MRPL21, MRPL22, MRPL23, MRPL24, MRPL27, MRPL28, MRPL3, MRPL32, MRPL33, MRPL34, MRPL37, MRPL38, MRPL39, MRPL4, MRPL40, MRPL41, MRPL42, MRPL43, MRPL45, MRPL47, MRPL48, MRPL49, MRPL50, MRPL51, MRPL9, MRPS10, MRPS11, MRPS14, MRPS15, MRPS16, MRPS17, MRPS18A, MRPS18B, MRPS18C, MRPS2, MRPS21, MRPS22, MRPS23, MRPS24, MRPS25, MRPS26, MRPS27, MRPS28, MRPS30, MRPS31, MRPS33, MRPS34, MRPS35, MRPS5, MRPS6, MRPS7, MRPS9, MRTO4, MTG1, MTIF2, MTPAP, MTRFR, NAF1, NARS1, NAT10, NCBP1, NFX1, NGDN, NHP2, NMD3, NOA1, NOB1, NOC2L, NOC3L, NOC4L, NOL10, NOL11, NOL12, NOL6, NOL7, NOL9, NOLC1, NOM1, NOP10, NOP14, NOP16, NOP2, NOP56, NOP58, NOP9, NPM1, NPM3, NSA2, NSRP1, NSUN2, NSUN4, NSUN5, NUDT16L1, NUDT21, NUFIP2, NXF1, OAS3, OASL, PA2G4, PAIP1, PARP1, PARP4, PATL1, PDCD4, PEG10, PELO, PES1, PHF5A, PIN4, PINX1, PLRG1, PNN, POLR1E, POLR1G, POLR2A, POLR2B, POLRMT, POP1, POP4, POP7, PPAN, PPIH, PQBP1, PRDX1, PRKDC, PRORP, PRP4K, PRPF19, PRPF31, PRPF38A, PRPF38B, PRPF40A, PRPF6, PSIP1, PSMA1, PSMA6, PTCD1, PTCD2, PTCD3, PTRH1, PURA, PURB, PURG, PUS1, PUS7, PWP2, QTRT1, R3HDM1, R3HDM2, RAB34, RAMAC, RAN, RARS1, RARS2, RBBP6, RCL1, REXO4, RIOK1, RIOK2, RIOK3, RNH1, RNMT, RO60, RP9, RPF1, RPF2, RPL10, RPL10A, RPL11, RPL12, RPL13, RPL13A, RPL14, RPL15, RPL17, RPL18, RPL18A, RPL19, RPL21, RPL22, RPL22L1, RPL23, RPL23A, RPL24, RPL26, RPL26L1, RPL27, RPL27A, RPL28, RPL29, RPL3, RPL30, RPL31, RPL32, RPL34, RPL35, RPL35A, RPL36, RPL36A, RPL36AL, RPL37, RPL37A, RPL38, RPL4, RPL5, RPL6, RPL7, RPL7A, RPL7L1, RPL8, RPL9, RPLP0, RPLP2, RPP14, RPP25, RPP25L, RPP30, RPP38, RPP40, RPS10, RPS11, RPS12, RPS13, RPS14, RPS15, RPS15A, RPS16, RPS17, RPS18, RPS19, RPS19BP1, RPS2, RPS20, RPS21, RPS23, RPS24, RPS25, RPS26, RPS27, RPS27L, RPS3A, RPS4X, RPS5, RPS6, RPS7, RPS8, RPS9, RPSA, RPUSD2, RPUSD3, RPUSD4, RRBP1, RRP1, RRP12, RRP15, RRP1B, RRP36, RRP8, RRP9, RRS1, RSL1D1, RSL24D1, RSRC1, RTCA, RTCB, RTF1, RUVBL1, RUVBL2, SAMD4B, SAP18, SARNP, SARS2, SART1, SBDS, SCAF1, SECISBP2, SECISBP2L, SERBP1, SF3A1, SF3A2, SF3A3, SF3B1, SF3B2, SF3B3, SFSWAP, SIDT2, SLBP, SLU7, SMN1, SMNDC1, SND1, SNIP1, SNRNP27, SNRNP40, SNRPA1, SNRPB, SNRPD1, SNRPD2, SNRPD3, SNRPE, SNRPG, SNW1, SPATS2, SPATS2L, SRFBP1, SRP14, SRP19, SRP54, SRP68, SRP72, SRP9, SRPK2, SRRM2, SRRT, STRAP, SUB1, SUGP1, SUGP2, SUPT5H, SURF6, SYF2, SYMPK, TARS1, TARS3, TBL3, TCERG1, TCOF1, TDRD3, TDRD5, TEFM, TENT2, TENT4B, TFAM, TFB1M, TFB2M, THOC2, THOC3, THRAP3, THUMPD1, TNPO1, TNPO2, TNPO3, TOP1, TOP3B, TPR, TRIM25, TRMT10A, TRMT10C, TRMT112, TRMT1L, TRMT2B, TRMT6, TRMT61A, TRMT61B, TRMU, TRUB1, TRUB2, TSFM, TSLIG3A, TSLIG3B, TSN, TSNAX, TSR1, TSR3, TUFM, TYW1, UBA1, UBA52, UBAP2, UBAP2L, UBTF, UPF1, UPF2, UPF3B, URB1, URB2, USP10, UTP14A, UTP15, UTP18, UTP20, UTP23, UTP3, UTP6, VARS1, WARS1, WDR12, WDR3, WDR36, WDR4, WDR43, WDR46, XPO1, XPO4, XPO5, XPO6, XPO7, XPOT, XRCC6, XRN1, XRN2, YARS1, YARS2, YTHDC1, YTHDF1, YTHDF2, YTHDF3, ZC3HAV1, ZC3HAV1L, ZCCHC3, ZNF326, ZNF598, ZRANB2
Column: KRNB_A_2580180_SM9958.xlsx-Tabelle1-https_doi_org_10_1016_j_cell_2018_11_004

Genes (314): AARS1, ABCE1, ABCF1, ACO1, AIMP1, AIMP2, AKAP8, AKAP8L, APEX1, API5, ATXN2, ATXN2L, BCLAF1, BMS1, BOP1, BRIX1, BZW1, BZW2, C1QBP, CALR, CANX, CAPRIN1, CDC5L, CEBPZ, CHERP, CHTOP, CLK3, CNP, CPSF1, CSTF1, DARS1, DARS2, DBR1, DEK, DIMT1, DNMT1, DNTTIP2, DRG1, DUS3L, DYNC1H1, EBNA1BP2, EDC4, EEF1A2, EEF1B2, EEF1D, EEF1G, EEF2, EFTUD2, EIF2A, EIF2B4, EIF2S2, EIF3A, EIF3D, EIF3E, EIF3H, EIF3I, EIF3L, EIF4G1, EIF4G2, EIF5B, EIF6, ELAC2, EMG1, EPRS1, ETF1, EXOSC10, FAM120A, FAM120C, FASTK, FASTKD4, FBL, FIP1L1, FTSJ3, FYTTD1, GAPDH, GEMIN5, GFM1, GNL3, GRWD1, GTPBP4, HEATR1, HELZ2, HNRNPU, HNRNPUL1, IARS1, IARS2, IFIT5, ILF2, IPO11, IPO4, IPO5, IPO7, IPO9, KARS1, KPNB1, LARS1, LONP1, LRPPRC, LSM14A, LSM14B, LUC7L2, LUC7L3, MEPCE, METTL1, MOV10, MPHOSPH10, MRPS11, MRPS16, MRPS5, MRTO4, MTPAP, NARS1, NAT10, NCBP1, NOC2L, NOC3L, NOL10, NOL6, NOL9, NOLC1, NOP16, NOP2, NOP56, NOP58, NOP9, NPM1, NSUN2, NUDT21, NUFIP2, NXF1, OAS3, PA2G4, PARK7, PARP1, PATL1, PDCD4, PES1, PLRG1, PNN, POLR2B, POLR2H, POLRMT, POP1, PRDX1, PRKDC, PRORP, PRP4K, PRPF19, PRPF31, PRPF38B, PRPF40A, PRPF6, PSMA1, PSMA6, PTCD3, PTGES3, PUM3, PURA, PURB, PUS1, PUS3, PUS7, PWP2, QTRT1, R3HDM1, RAE1, RAN, RARS1, RBBP6, RNH1, RNMT, RPF2, RPL10, RPL10A, RPL11, RPL12, RPL13, RPL13A, RPL14, RPL15, RPL18, RPL18A, RPL19, RPL21, RPL22, RPL23, RPL23A, RPL24, RPL27A, RPL28, RPL29, RPL3, RPL30, RPL32, RPL34, RPL35A, RPL36, RPL37A, RPL38, RPL4, RPL5, RPL6, RPL7, RPL7A, RPL8, RPL9, RPLP1, RPS11, RPS12, RPS13, RPS14, RPS15A, RPS16, RPS17, RPS2, RPS20, RPS23, RPS25, RPS3A, RPS4X, RPS5, RPS6, RPS7, RPS8, RPS9, RPSA, RRBP1, RRP1, RRP12, RRP1B, RRP8, RRP9, RRS1, RSL1D1, RTCB, RUVBL1, RUVBL2, SART1, SERBP1, SF3A1, SF3A3, SF3B1, SF3B2, SF3B3, SND1, SNRPD1, SNRPD2, SNRPD3, SNRPE, SNU13, SPOUT1, SRP14, SRPK2, SRPRA, SRRM2, SRRT, STRAP, SUGP2, SUPT5H, SURF6, SYMPK, TARBP1, TARS1, TBL3, TCERG1, TCOF1, TFB2M, THOC2, THRAP3, TNPO1, TNPO3, TOP1, TPR, TRIM25, TRMT10C, TRMT112, TRMT1L, TRMT6, TRMT61A, TSLIG3A, TSLIG3B, TSNAX, TSR1, TUFM, UBA1, UBAP2L, UBTF, UPF1, URB1, USP10, UTP15, UTP18, UTP20, UTP3, VARS1, WARS1, WDR3, WDR36, WDR43, WDR46, WDR5, XPO1, XPO5, XPO7, XPOT, XRCC6, XRN2, YARS1, YTHDC1, YTHDF2, YTHDF3, ZC3HAV1, ZNF326, ZRANB2
Column: KRNB_A_2580180_SM9958.xlsx-Tabelle1-https_doi_org_10_1073_pnas_1718406115

Paper: PMC12582121 (part 1 of 2)
